Paper: PMC3708174
Source: Rummagene, which extracts columns of genes from supplementary tables. Genes are given as human symbols even where the study used another organism, and not in the table's order.

Column: supp_M112.025783_mcp.M112.025783-5.xlsx-predictionsupport_result-Gene
Caption: Supplemental Data
Genes (422): TSN, RNF2, CRTAP, USP25, SDCBP, DDX6, STK3, TACC2, FREM2, SEPTIN8, F11R, TPM4, MAPK1, EXOC6B, GIT2, CFAP44, PRDM2, YWHAE, TRIO, CORO1C, CEMIP2, FTH1, ANKRD17, C11orf68, KRT3, VTA1, GNAI3, RNASEH2C, MAP7D1, TAF2, PEA15, MAPKAPK3, BRWD1, SLC25A24, PPM1F, SLC35F2, MTPN, STXBP3, FTL, RAB3GAP1, KNL1, GOSR1, DMD, PKP4, MEF2D, TPM3, OSBPL8, RTF1, RAP1A, PCYT1B, QKI, SPTBN2, SFXN2, IKBKB, SLC30A9, USP3, M6PR, RSU1, KAT6A, PTBP3, DLG2, RNF214, LARP1, PLS3, RAPH1, SPTBN1, GTPBP1, MTFR1, KIF21A, USP9X, RALGPS2, PUS7L, PSIP1, PDCD5, GOLM2, ACBD5, PLEKHA1, DNAJB4, PPIL4, DNAJC1, ATP1B1, SLC4A7, NOTCH2, PRKAR1A, FAM120A, PATL1, CTSA, KRAS, ENAH, CSNK1G1, SPIN1, SMARCAD1, CFL2, TSC22D1, CETN2, DR1, ELP5, FDX1, BASP1, ILF3, FAM133A, NUP58, EIF1AX, GRHL2, CLASP2, PEX5, RBPMS, ARID3A, ERC1, GLUD1, EXT2, BAG2, VDAC1, PPME1, EIF5A2, RHOB, ARHGAP12, TMF1, RIOX2, VMA22, PCF11, SMAD3, RAP2C, SUPT6H, GOPC, EFNB1, MAP2K4, CDC42, EXOC7, ATRX, ARL8A, RFC1, AASDHPPT, PPFIA4, SS18, PTPRD, RNGTT, CRK, TKTL1, PLOD2, SIGIRR, TP53, YME1L1, WASF2, DCBLD2, TAGLN, SNX4, PRP4K, TNPO1, PCMT1, MAPK14, SDC1, TBL1XR1, MED1, PARD6B, SMCHD1, LRRC59, CHD5, EPB41L1, PODXL, FBXO11, PPP2R5C, SHCBP1, TSC22D2, NHSL1, CUL3, SESN2, RAB11FIP2, FBXL20, TBC1D20, NOC3L, PRPF40A, HM13, ADAM15, PALS1, KALRN, NPC1, ZBTB10, WDR43, ARID5B, ITPRID2, RSF1, ACADSB, SNIP1, NPM1, CGNL1, KPNA4, HSPA4, CAST, RAB6B, LARP4, MARK1, RIPK2, NUDCD1, WDR26, PDCD6, FUBP3, CAPN5, SUB1, KLC1, SEC24A, NEK9, UGP2, VPS26A, MAGI1, MARCKS, CNOT7, NECTIN2, DLAT, SURF4, SLC7A1, TMEM33, LNPK, GLRX, ATP8A1, MYO6, PAPOLA, SMARCC1, SGTB, ATP6V1F, NAV2, ZNF280C, EPB41, USP15, AKR1B1, PIP4K2C, PPP1CB, FGFR1, HSP90B1, BCL2L1, LAMC1, GTF2H2, SMURF2, CNNM4, USO1, SF3A3, SYPL1, KIF5C, GOT2, SDF2L1, PPIC, EDC4, HGF, GABPA, FSAF1, ENSA, AAK1, FAS, SELENOF, FARP1, CEP170, NCK2, NFXL1, ANXA7, ATP11C, MRPS10, FRAS1, SERBP1, MAPRE2, PTGFRN, TSPAN6, STRBP, ARF6, CTNND1, GHITM, MAPRE1, EEA1, PROM1, GLI3, AHR, TSR1, COPS2, SMC1A, ADD3, ZC3HC1, RELA, PDCD6IP, BKGD, PCDH1, RBM39, PEG10, CCAR2, KPNB1, ZW10, RRN3, MAOA, YES1, PPP1R18, SUDS3, GTF3C3, EIF4EBP2, GNG12, PROCR, HSPD1, STAT1, ZNF207, PDIA3, ACTA1, PIK3AP1, FANCD2, MAPKAPK2, NFIX, COBL, VAMP8, SH3BGRL2, INSR, EIF4B, RPS6KA4, PABPC4, JUN, GNPDA1, WTAP, CD59, PPP4R3B, UBE2G2, DPYSL3, CNOT10, BRD4, ZMYM4, PPP1R9B, SPATA20, ZRANB2, VAMP3, BIRC6, KRR1, MAP3K5, NKAPD1, SUPT16H, LMTK2, STAM, SPON1, AKAP9, PHC2, GULP1, GLS, MRPL19, CCND1, COPS7B, PPM1B, GOLGA7, MUC13, SPIRE1, RAB3IP, SEC61B, STK4, THBS1, CIT, ECT2, NEU1, PRCP, G3BP1, TPD52, MATR3, OGA, RTN4, MYO1C, PALM2AKAP2, HEXIM1, TXNRD1, RBM25, WDR91, HPGD, PHB2, CALM2, GRHPR, PPP1R9A, LCP1, ATAD2B, PTBP2, CALU, WRN, TRMT5, SEPTIN11, GNL3L, YTHDC2, DNM2, RAC1, CALD1, SYNCRIP, TPR, RBM15B, STX16, ANXA5, MINPP1, WDR48, AFF4, CHEK1, STK39, WAPL, NAV3, SASH1, EPS15, GMPPA, RABGAP1L, DHFR, CDKN1B, ERBIN, SQOR, BRK1, GOT1, CBX1, PPP4R1, HSPG2, PCBP2, SERPINH1, FRMD4A, PAFAH1B1, CYRIB, CAMSAP3, NUTF2, DDX52, EIF5, IGF2BP1, PARK7, GNAT1, TPM1, DCDC2, RHOA, ATXN2, GPATCH8, BPTF, WDFY1
